Paper: PMC10196928
Source: Rummagene, which extracts columns of genes from supplementary tables. Genes are given as human symbols even where the study used another organism, and not in the table's order.

Column: jamaoncol-e230655-s002.pdf-1-Unnamed_0
Caption: eMethods. Outcomes and Statistical AnalysiseTable 1. Baseline Demographic and Disease Characteristics for the ITT Population at the Time of RandomizationeTable 2. Treatment-Emergent Adverse EventseTable 3. Treatment-Emergent Adverse Events by GradeeFigure 1. Best Response in Study PopulationeFigure 2. Molecular Screening of the VELO TrialeFigure 3. Correlation of Molecular Alterations Detected on ctDNA by FoundationOne CDx Liquid Analysis With Clinical DataeFigure 4. Landscape of Molecular Alterations Detected by FoundationOne CDx Liquid Analysis in 24 Patients With RAS/BRAF WT at Baseline and at Progression of Disease  Click here for additional data file
Genes (27): AKT1, APC, ARID1A, ATM, AXL, BRAF, EGFR, ERBB2, ERBB3, HRAS, KRAS, MAP2K1, MMUT, MTOR, NOTCH1, NRAS, PDGFRA, PDGFRB, PIK3CA, PMS2, PTEN, RAF1, RET, ROS1, SMAD4, SMO, TP53

Column: jamaoncol-e230655-s002.pdf-2-ID
Genes (26): AKT1, APC, ARID1A, ATM, AXL, BRAF, EGFR, ERBB2, ERBB3, HRAS, KRAS, MAP2K1, MTOR, NOTCH1, NRAS, PDGFRA, PDGFRB, PIK3CA, PMS2, PTEN, RAF1, RET, ROS1, SMAD4, SMO, TP53
